Paper: PMC8676596
Gene lists read by software from the paper's tables and supplementary files (Rummagene). Names were converted to human gene symbols, whatever the organism studied; row order is not kept.

Column: IDRD_28_2012307.nxml--Formula
Caption: formulation of B-PNCs size (187 nm) was smaller than other preparations as demonstrated in **Table 1**  Particle size and PDI of B-PNCs by DLS technique in different formulationsF1F2F3F4F5F6F7F8F9F10F11*F12F13F14F15F16F17
Genes (9): ATP5PF, F10, F11, F2, F3, F5, F7, F8, F9
